Gene lists read by software from the paper's tables and supplementary files (Rummagene). Names were converted to human gene symbols, whatever the organism studied; row order is not kept.

Genes (8): PTGS2 IL6 MAPK3 CCL2 KRAS MAPK1 ICAM1 VCAM1
Column: 12906_2025_Article_5111.nxml-Table_2-Genes

Genes (17): ENPEP NQO1 ADH1C KCNMA1 GABRB3 DRD5 NR3C1 GJA1 DUOX2 AKR1C3 MAOA CA2 ICAM1 SPP1 HMOX1 PTGER3 VCAM1
Column: 12906_2025_5111_MOESM1_ESM.pdf-4-Target_name

Genes (17): PCOLCE CHRM3 MYC MMP9 COL3A1 UCP2 PDE3A SERPINE1 GAP43 PLAU NR3C2 COL1A1 PRKCB PTGS2 CYP1B1 HSPB1 SELE
Column: 12906_2025_5111_MOESM1_ESM.pdf-4-Target_name_1

Genes (17): CLDN4 OLR1 CXCL2 ERBB3 BIRC5 TOP2A PPARG NTRK2 IL6 MMP2 CCL2 CHEK1 CXCL10 CCNB1 CXCL8 RUNX1T1 CAV1
Column: 12906_2025_5111_MOESM1_ESM.pdf-4-Target_name_2

Paper: PMC12581539
